Gene lists read by software from the paper's tables and supplementary files (Rummagene). Names were converted to human gene symbols, whatever the organism studied; row order is not kept.

Genes (5): BAK1 GP1BA PDIA5 THADA THPO
Column: v1.xml-Table_1-Gene

Paper: PMC7075698
